Paper: PMC10319585
Gene lists read by software from the paper's tables and supplementary files (Rummagene). Names were converted to human gene symbols, whatever the organism studied; row order is not kept.

Column: OncolRes-31-28964.pdf-5-Gene_name
Genes (5): DAP3 GAPDH GSDME PLK1 PPP2R5B

Column: OncolRes-31-28964.pdf-9-Unnamed_0
Genes (8): CCND2 CD14 CD2 CD38 CD44 CD69 CDC25B CDK2

Column: OncolRes-31-28964.pdf-10-Supplementary_Table_1_continued
Genes (47): EREG ETF1 F2 F2R FDXR FEZ1 GADD45A GADD45B GCH1 GNA15 GPX1 GPX3 GSN GSR GSTM1 GUCY2D H1-0 HGF HMGB2 HMOX1 HSPB1 IER3 IFITM3 IFNB1 IFNGR1 IGF1 IGF2R IGFBP6 ISG20 JUN KRT18 LGALS3 LMNA LUM LY96 MADD MCL1 MGMT MMP2 NEDD9 NEFH PAK1 PDCD4 PDGFRB PEA15 PLAT PLCB2

Column: OncolRes-31-28964.pdf-10-Supplementary_Table_1_continued_1
Genes (47): ALK APP ATRX PLPPR4 PMAIP1 PPP2R5B PPP3R1 PPT1 PRF1 PSEN1 PSEN2 PTK2 RARA RELA RETSAT RHOB RHOT2 RNASEL ROCK1 SAT1 SATB1 SC5D SLC20A1 SMAD7 SOD1 SOD2 SPTAN1 TAP1 TFDP1 TGFB2 TGFBR3 TICAM1 TIMP1 TIMP2 TIMP3 TNFRSF12A TOP2A TP73 TSPO TXNIP UACA UNC5B VDAC2 WEE1 XIAP YWHAE YWHAG

Column: OncolRes-31-28964.pdf-11-Supplementary_Table_1_continued
Genes (47): AXL BACH2 BCL2 BCL2L11 BNIP3 BRAF CD40 CDKN2A CFLAR CYLD DIABLO DNMT1 EGFR FADD FAS FASLG FLT3 GATA3 HAT1 HDAC9 HSP90AA1 HSPA4 ID1 IDH1 IDH2 IPMK ITPK1 KLF9 LEF1 MAP3K7 MAPK8 MLKL MPG MYC MYCN OTULIN PANX1 PLK1 RIGI RIPK1 RIPK3 RNF31 SIRT1 SIRT2 SIRT3 SLC39A7 SPATA2

Column: OncolRes-31-28964.pdf-11-Supplementary_Table_1_continued_1
Genes (44): AIM2 BAK1 BAX CASP1 CASP3 CASP4 CASP5 CASP6 CASP8 CASP9 CHMP2A CHMP2B CHMP3 CHMP4A CHMP4B CHMP4C CHMP6 CHMP7 CYCS ELANE GPX4 GSDMA GSDMB GSDMC GSDMD GSDME GZMA GZMB HMGB1 IL1A SQSTM1 STAT3 STUB1 TARDBP TERT TLR3 TNFRSF1A TNFRSF1B TNFRSF21 TNFSF10 TRAF2 TRIM11 USP22 ZBP1
